Paper: PMC3259106
Source: Rummagene, which extracts columns of genes from supplementary tables. Genes are given as human symbols even where the study used another organism, and not in the table's order.

Column: 1752-0509-5-186-S9.XLS-Sheet1-reg
Caption: but increase false negatives. The enrichment results are worse than Table 3 (Additional file **9**)  Additional file 9Table S8 reports the enrichment of driver/regulator binding motifs on passenger promoters with multiple motif occurrences  Click here for file
Genes (17): E2F3 ELK4 ERG HOXC13 MITF MYB NFATC1 NFATC3 NFKB2 NFYA PAX8 PPARG RFX3 SMAD3 SREBF2 TBP TP53

Column: 1752-0509-5-186.pdf-3-reg_1
Genes (11): APEX1 ARHGAP32 CNBP EWSR1 GTF3A NFKB2 RUNX3 TCF7L2 UBP1 XK ZNF148

Column: 1752-0509-5-186.pdf-4-reg; 1752-0509-5-186.nxml--reg
Caption: pathway according to previous studies, such as TGFBR2, ADAM12, CAV1, CCNB1, and EGFR (Table **6**)  Summary information of association modules for microRNA expressionsseg 69seg 55seg 51seg 18seg 15seg 30seg 66seg 68seg 13TP53KRASAPCSTK11BCRTF groupMBD1TFE3BR2F1GRLF1HIF1AE4F1TFDP1FOXM1ATF2chr14p
Genes (18): E2F3 ELK4 ERG HOXC13 MITF MYB NFATC1 NFATC3 NFKB2 NFYA PAX8 PPARG RFX3 SMAD3 SREBF2 SRF TBP TP53

Column: 1752-0509-5-186.pdf-9-drivers; 1752-0509-5-186.nxml--drivers
Genes (13): APC ARHGAP35 ATF2 BCR E4F1 FOXM1 HIF1A KRAS MBD1 STK11 TFDP1 TFE3 TP53

Column: 1752-0509-5-186.pdf-9-reg
Genes (6): ARHGAP32 BRCA1 MAP2K4 NFE2L2 SRF XK

Column: 1752-0509-5-186-S4.XLS-Sheet1-Unnamed_1
Caption: on NCBI PubMed database and checked whether they were co-cited in previous publications. Table **4**  Additional file 4Table S3 reports the co-cited driver/regulator-passenger pairs and the PubMed IDs of the citations in association modules  Click here for file
Genes (39): APC BCR BDNF BRAF CCND1 CDKN2A COL5A1 DNMT1 E2F3 ELK4 EP300 ERG FOSL1 FOSL2 FOXD1 HDAC2 HIF1A KRAS MAP2K4 MITF MYB NFATC1 NFYA PAX8 PLAU POU5F1 PPARG PTEN RBMS1 RFX3 SMAD3 SREBF2 SRF TBP TCF7L2 TP53 UBP1 ZIC1 ZNF350

Column: 1752-0509-5-186-S4.XLS-Sheet1-Unnamed_2
Genes (306): ACP5 ACTB ADAM12 ADAM17 ALCAM ALK AMH ANXA2 APC APOBEC1 AREG AXL BACE1 BAX BBC3 BCAR3 BCAT1 BCL2 BCL3 BDNF BIK BIN1 BIRC2 BIRC3 BMP2 BMP4 BMP7 CASK CAV1 CCN1 CCNA1 CCNA2 CCNB1 CCND1 CCNG1 CCNI CCR1 CD200 CD28 CD9 CDC20 CDH1 CDH2 CDK6 CDKN1A CFL1 CFLAR CITED2 CLDN3 CLOCK CLU CMTM3 COL18A1 COL1A1 COL4A1 COL4A2 COL6A1 CORO1C CP CSF1 CTBP2 CTCF CTNNB1 CTSB CXCR4 DAB2 DAP DCT DDB2 DDR1 DLC1 DLG3 DLX2 DNMT1 DOCK1 DPYSL3 DRAP1 DSP DST DUSP1 DUSP5 ECE1 EDNRB EGFL7 EGFR EGLN1 EGR3 ELF4 ELK4 EPHA2 EPHB2 ERBB3 ERBIN ERG ETS2 EXO1 F2R F3 FDXR FGF2 FGFR1 FHL2 FKBP1A FLT3 FN1 FOS FOSL1 FOSL2 FOXA1 FOXD1 FOXP1 FUT1 FZD9 GADD45A GAGE1 GAL GBA1 GBP1 GDF15 GJA1 GK GNA12 GNAQ GPX2 HAS2 HAVCR1 HDAC1 HDAC6 HIF1A HIRA HIVEP2 HLTF HMGA2 HMGB2 HMGCR HOXA10 HOXA9 HOXB5 HPGD HSD17B4 HSPG2 ICAM2 IL2 IL6 IL6ST ILK ITGB1 ITGB2 ITGB4 ITK JAK1 KCNA4 KCNQ1 KIF2C KISS1 KLF10 KLF4 KLK10 LAMB1 LAMC1 LCN2 LDLR LHCGR LHX2 LIMK1 LOXL1 LOXL2 LPP LTBR LYL1 MAGEA1 MAP1A MAP1B MAP4 MAPK1 MARCKS MDM2 MED4 MEST MET MMP7 MSN MSX1 MT1B MT1E MT1F MT1H MT1X MT2A MVP MYB MYL6 MZF1 NASP NCAM1 NCOA2 NEFH NFATC1 NID2 NNMT NPC1 NR2C1 NR3C1 NRG1 NRIP1 ORC1 OXTR P3H1 PAM PAX8 PDGFA PEG10 PFKP PICALM PLA2G4B PLAU PLCE1 PLCG2 PLK2 POLG POU2F1 PPARG PPP2CB PRG4 PRKCA PRKG2 PSG4 PTGFR PTGIS PTK2 PTK2B PTPRC PTPRF PTPRK PURA PXN RAB27A RAF1 RBBP4 RELA RFX3 RHOC RIN1 RND3 RNF2 RPS14 RTN4 S100A2 S100B SALL1 SC5D SCRN1 SDC4 SERPINE1 SHC1 SI SIGIRR SIM2 SLC2A1 SMAD3 SMAD4 SMAD7 SMARCA5 SMARCC1 SNAP25 SOX9 SPINT2 SPO11 SUB1 SUMO3 SYK TAF4B TBP TBX2 TCF3 TERT TFPI TGFB2 TGFBR2 TGM2 THBD THBS1 TNFAIP2 TNFRSF10B TNFRSF11B TNFRSF1A TOP2A TOP2B TRDMT1 TRIB2 TRIM21 TRIO TRPC1 TUBB3 TWIST1 TYR TYRP1 VAV1 VEGFC WEE1 WNT10B WNT5A WRN YWHAG YWHAQ ZNF331

Column: 1752-0509-5-186-S7.XLS-Sheet1-Table_S6_Expression_responses_of_putative_targets_and_control_genes_in_validation_experiments
Caption: PAICS, and ZNF131, and RBMX was significantly up-regulated (Figure 4, green bars; Additional file **7**)  Additional file 7Table S6 reports the expression responses of putative targets and control genes in c-myb siRNA experiments  Click here for file
Genes (18): CPSF6 CTCF EIF4A1 GNB2 HCLS1 HINT1 KHDRBS1 MYB NFATC3 ORC1 PAICS POLD3 RBMX RPS15 SMC1A SSR2 TRMT112 ZBTB35

Column: 1752-0509-5-186.nxml--reg_1
Genes (10): APEX1 ARHGAP32 CNBP EWSR1 GTF3A NFKB2 RUNX3 TCF7L2 UBP1 ZNF148

Column: 1752-0509-5-186-S1.PDF-2-RBMX
Caption: The association modules are visually summarized in Figure **1**  Additional file 1Text S1 includes procedures of data processing, model selection, experimental and in-silico validations, heatmap visualizations of molecular aberrations and mRNA/microRNA expressions of association modules, and distributions of correlation coefficients between segment CNVs and their constituent genes and microRNAs  Click here for file
Genes (5): EIF4A1 GNB2 HINT1 RPS15 SSR2

Column: 1752-0509-5-186-S1.PDF-3-CPSF6
Genes (8): EIF4A1 GNB2 HCLS1 HINT1 POLD3 RBMX RPS15 SSR2

Column: 1752-0509-5-186-S3.XLS-Sheet1-Unnamed_2
Caption: modules for mRNA expressions. Associations with segment CNVs dominate the inferred modules. 1699 of **3**  Additional file 3Table S2 reports the association modules of microRNA expressions  Click here for file
Genes (21): APC ARHGAP35 ATF2 BCR BDNF E4F1 FOSL1 FOSL2 FOXD1 FOXM1 HIF1A KRAS MBD1 NR2F1 PLAU RBMS1 SMAD3 STK11 TFDP1 TFE3 TP53

Column: 1752-0509-5-186-S3.XLS-Sheet1-Unnamed_4
Genes (14): ARHGAP32 BRCA1 DNMT1 MAP2K4 MBD3 MITF NFE2L2 NFYB NME2 NR2C1 POLG2 SPOP SRF ZIC1

Column: 1752-0509-5-186-S2.XLS-Sheet1-Unnamed_6
Caption: CNVs. Trans-acting effects with segment CNVs comprise 18 association modules and 506 passenger genes. 5**2**  Additional file 2Table S1 reports the association modules of mRNA expressions  Click here for file
Genes (1675): AARSD1 AASDHPPT ABCB10 ABCB7 ABCC1 ABCC10 ABCC9 ABCD3 ABCD4 ABCF1 ABHD16A ABITRAM ABLIM1 ABR ABT1 ACAA1 ACAD10 ACAD8 ACAT2 ACIN1 ACTB ACTN4 ACTR10 ACTR6 ADAM23 ADAMTS20 ADCY3 ADCY6 ADCY7 ADD1 ADORA2B ADPGK ADSL AFG2B AGK AGO1 AGO3 AGPAT1 AHCYL1 AHI1 AHSA1 AIRIM AK3 AKAP9 ALAS1 ALDH6A1 ALG8 AMPD2 AMZ2 ANAPC1 ANAPC16 ANAPC2 ANAPC4 ANAPC5 ANAPC7 ANKIB1 ANKRD10 ANKRD13C ANKRD2 ANKRD49 ANP32A ANXA11 ANXA7 AOPEP AP1B1 AP1G2 AP1S1 AP3S2 APC APEH APEX1 API5 APOBEC1 APPBP2 APPL1 ARCN1 ARF1 ARF3 ARF4 ARF6 ARFGAP3 ARFGEF1 ARFIP2 ARG2 ARHGAP32 ARHGEF12 ARID1A ARID4A ARID4B ARIH2 ARL1 ARL3 ARL4A ARL4D ARL6IP4 ARPC1A ARPC1B ARPC3 ARPC4 ARPC5L ARRB2 ASB8 ASCC1 ASCC2 ASCC3 ASF1A ASH2L ASPH ASPM ASS1 ASXL2 ATAD3A ATG14 ATG3 ATG5 ATP11A ATP1B3 ATP2A2 ATP5F1B ATP5MC2 ATP5ME ATP5MF ATP5MG ATP5MJ ATP5PB ATP5PD ATP6V0B ATP6V0E2 ATP6V1A ATP6V1C1 ATP6V1E1 ATP6V1F ATP6V1H ATRX ATXN2 ATXN2L ATXN3 AUNIP AUP1 AURKB AZIN1 B2M B3GNT4 B4GALT2 BAK1 BAP1 BAZ1A BAZ1B BBOF1 BBS1 BBS10 BCAS2 BCCIP BCHE BCL7A BCL7B BCLAF1 BCR BECN1 BET1 BIRC2 BIRC5 BLM BLMH BLOC1S1 BLOC1S4 BLVRA BMP4 BMPR1A BNIP2 BPNT2 BPTF BRCA1 BRD1 BRD2 BRD7 BRMS1L BSDC1 BTF3L4 BTN2A1 BTN2A2 BTN3A2 BUD31 C10orf95 C11orf58 C11orf71 C19orf53 C1GALT1 C1QBP C1orf174 C1orf35 C1orf50 C5orf15 C6orf62 C6orf89 C8orf33 CAAP1 CABIN1 CACYBP CAD CALCOCO2 CALM1 CALM2 CALML4 CAMK2G CAMKK2 CAMSAP1 CANT1 CAP1 CAPRIN1 CAPZA2 CAPZB CASC3 CASP10 CASP4 CASP7 CASP8AP2 CBLB CBX1 CBX6 CCDC198 CCDC25 CCDC59 CCDC86 CCDC90B CCDC93 CCL20 CCNC CCNDBP1 CCNJ CCNT2 CCS CCT2 CCT4 CCT6A CCT7 CCT8 CD164 CD320 CD58 CD83 CDC20 CDC23 CDC25A CDC25C CDC40 CDC42 CDC42EP4 CDC50B CDC6 CDCA4 CDCA8 CDK12 CDK5 CELF1 CELSR2 CENPA CENPM CENPQ CEP164 CEP290 CEP57 CEP63 CEP68 CEP85 CES2 CFAP298 CGGBP1 CGRRF1 CHAF1B CHD8 CHEK1 CHIC2 CHKB CHMP2B CHMP4A CHMP5 CHORDC1 CHPT1 CHST10 CIAO1 CIAO2A CINP CLASP2 CLASRP CLCC1 CLDND1 CLEC1A CLEC4E CLIC4 CLIP2 CLIP4 CLN6 CLP1 CLPP CLSTN3 CLTA CLTC CMTM6 CNBP CNIH1 CNIH4 CNN3 CNNM3 CNOT2 CNOT7 CNOT8 COA1 COA3 COA4 COG3 COIL COMMD4 COMMD9 COPB1 COPG1 COPS2 COPS5 COPS6 COPZ1 COX11 COX15 COX17 COX6A1 COX6B1 COX7A2L COX8A CPD CPNE7 CPSF4 CPT1B CREB3L2 CRK CROT CRTAP CRTC3 CRYBB2 CRYZL1 CSDE1 CSK CSNK1G3 CSNK2B CSPP1 CTBP1 CTDNEP1 CTH CTPS1 CTR9 CTSH CUEDC2 CUL1 CUL4A CUL5 CUTA CUTC CWC15 CWC25 CYBA CYREN DAXX DAZAP2 DBF4 DBF4B DCP1A DCTN3 DCUN1D5 DDB2 DDOST DDR2 DDT DDX10 DDX17 DDX24 DDX28 DDX39A DDX42 DDX52 DDX54 DDX56 DEK DENND4C DENR DEPDC1 DEPDC5 DERL2 DET1 DFFB DGKA DGUOK DHCR24 DHDDS DHRS4 DHX15 DHX16 DHX30 DHX40 DICER1 DLAT DLD DMXL2 DNAAF2 DNAJB9 DNAJC11 DNAJC13 DNAJC16 DNAJC17 DNAJC7 DNAJC8 DNMT1 DOK4 DOLPP1 DONSON DPAGT1 DPF2 DPH1 DPY19L1 DPY19L4 DR1 DVL1 DVL2 DXO DYNLL2 DYRK1A DZIP3 E2F3 EAPP ECHDC1 EDDM3A EDEM1 EDF1 EED EEF1G EEF2 EHD1 EHMT2 EI24 EID1 EIF1 EIF1B EIF2AK1 EIF2B3 EIF2S1 EIF4A1 EIF4B EIF4ENIF1 EIF4G2 EIF5 EIF5A2 EIF5B EIPR1 ELMO3 ELOA ELOC ELOVL1 ELP1 EMC1 EMC2 EMC6 EML4 ENOPH1 ENTR1 ENY2 EOGT EP300 EP400 EPB41L4B EPS15 ERAL1 ERCC5 ERG28 ERH ESD ESS2 ETF1 ETFA EWSR1 EXOC2 EXOSC10 EXOSC3 EXOSC9 EXPH5 EZH1 FA2H FAF1 FAM241B FAM32A FAM3C FAM8A1 FANCE FANCL FARS2 FASTK FBL FBLN5 FBXO21 FBXO42 FBXO5 FBXO7 FBXO9 FBXW2 FBXW4 FDFT1 FDXR FEM1B FEN1 FGD6 FGFR1 FIBP FIS1 FKBP14 FKBP3 FKBP9 FKBPL FMNL1 FNDC3A FOCAD FOXJ3 FTO FTSJ3 FURIN FZD6 FZR1 GABARAP GAK GALC GALK2 GALNT11 GALNT6 GART GATAD1 GATD3 GBE1 GCAT GCC1 GCFC2 GCN1 GEMIN4 GEMIN6 GFER GFOD1 GGA1 GGA3 GGPS1 GHITM GINS3 GLCE GLMN GLOD4 GLRX5 GLS2 GLUD1 GMFB GMNN GMPR2 GNA12 GNAI2 GNB1 GNB2 GNB5 GNG11 GNL2 GNL3 GNPAT GOLGA5 GOLGA7 GOLGB1 GOPC GPANK1 GPATCH1 GPBP1L1 GPHN GPR161 GPS2 GRAMD1A GRB2 GRINA GRPEL1 GSK3B GSPT1 GSTM3 GTF2A2 GTF2E1 GTF2E2 GTF2F1 GTF2F2 GTF2H4 GTF2I GTF3A GTF3C2 GTPBP1 GTPBP8 GTSE1 GUF1 GUK1 H2AX H3-3A H3-3B HADHA HADHB HARS2 HBS1L HDAC2 HEATR1 HEATR3 HECTD3 HELLS HEMK1 HEXA HIC2 HIGD1A HIKESHI HINT1 HIPK1 HKDC1 HMBS HMG20A HMGB1 HMGB3 HMGN1 HMGN4 HOXC11 HP1BP3 HPRT1 HPS4 HSD17B12 HSD17B4 HSDL2 HSP90AB1 ID3 IDH3A IFI6 IFNAR2 IFRD1 IFT122 IFT46 IGBP1 IGF1R IL17RA IL18 IL1RAP ILF3 IMMT IMP3 IMPA1 IMPDH2 ING3 INPP5E INTS12 INTS14 INTS5 INTS6 INTS8 IPO13 IPO4 IPO7 IRAK1 IRAK3 IREB2 IRF3 ISCU ISG20 ITFG1 ITGAE ITGB3BP JOSD1 JPT1 KANSL2 KAT6A KAT8 KATNA1 KBTBD2 KBTBD4 KCNA1 KCNAB1 KCTD20 KCTD7 KDELR1 KDELR2 KHSRP KIAA0586 KIAA0930 KIF15 KIF1B KIF1C KIF22 KIF2C KIFBP KIFC1 KLC1 KLHDC2 KLHDC3 KLHL21 KLHL9 KMT2A KMT2C KNTC1 KPNA1 KPNA2 KPNA6 KRIT1 KRR1 KRT18 L2HGDH LAMTOR5 LANCL2 LAPTM4B LARS2 LAT LBR LCMT2 LDAF1 LEMD3 LEPROTL1 LETMD1 LGALS8 LIAS LIN7C LMCD1 LONP1 LRPPRC LRRC20 LRRC23 LRRC40 LRRC41 LRRC47 LRRC59 LRRC8D LSM1 LSM14A LSM2 LSM7 LSM8 LTA4H LTB4R LYPLA1 LYRM1 LYRM4 MACROH2A1 MAD2L1BP MAEA MAGOH MAN2A2 MAN2C1 MAP1S MAP2K3 MAP3K7 MAP4K2 MAP7D1 MAPK1 MAPK6 MAPKAPK3 MAPKAPK5 MBD3 MBD4 MBIP MBNL1 MCAT MCFD2 MCM3AP MCM4 MCM7 MCTS1 MCUR1 MDC1 MDFIC MDH1 MDM2 MEA1 MED28 MED6 MEIS2 MEN1 MERTK METTL1 METTL17 METTL3 MIA2 MIA3 MICU1 MIEF1 MINK1 MIP MIS18A MIS18BP1 MITF MKNK1 MKRN1 MKS1 MLH3 MLX MMD MMUT MNAT1 MORC3 MORF4L1 MOSPD3 MPV17 MRE11 MRFAP1L1 MRM3 MRPL11 MRPL15 MRPL16 MRPL18 MRPL20 MRPL27 MRPL28 MRPL3 MRPL39 MRPL4 MRPL45 MRPL46 MRPL58 MRPS11 MRPS16 MRPS17 MRPS24 MRPS31 MRPS33 MRPS34 MRPS5 MRPS7 MRTO4 MSH6 MSTO1 MTCH1 MTDH MTERF3 MTF1 MTF2 MTFR1 MTHFD1 MTHFD1L MTMR2 MTMR4 MTMR9 MVK MYB MYBBP1A MYCBP MYO9B MZT2B NAA15 NAA16 NADK NAT9 NBN NCAPD3 NCK1 NCKIPSD NDUFA1 NDUFA3 NDUFA6 NDUFA7 NDUFAF1 NDUFB1 NDUFB4 NDUFB6 NDUFB7 NDUFB8 NEBL NEK3 NEK9 NELFA NELFB NELFE NEMF NFATC3 NFKB2 NFRKB NFU1 NFYA NFYB NGDN NGLY1 NGRN NHLRC2 NIPA2 NIPSNAP2 NIPSNAP3A NISCH NKAPD1 NKIRAS2 NLE1 NMB NMD3 NME1 NME2 NMU NOC2L NOC4L NOL11 NOL3 NOL7 NOL9 NONO NOP9 NOTCH1 NOTCH2 NOVA1 NPAT NPTN NR2C1 NRAS NSL1 NSMCE4A NT5C NT5C2 NTS NUBPL NUDT15 NUDT3 NUMB NUP107 NUP133 NUP153 NUP205 NUP37 NUP43 NUP50 NUP62 NUP85 OAZ1 OGFOD2 OPA3 ORC3 ORC5 ORMDL2 OSGEP OTUB1 OTUB2 OTUD3 OTUD4 P3H1 P4HA2 PABPN1 PACS2 PAFAH1B1 PAK1IP1 PAN3 PANX1 PAPOLA PARD3 PARD6A PARP1 PARP2 PARPBP PARVB PAXBP1 PAXIP1 PBLD PBRM1 PCBD1 PCBP1 PCBP2 PCBP4 PCCA PCCB PCGF1 PCGF2 PCGF3 PCM1 PCNT PCSK6 PDAP1 PDCD2 PDCL PDE8A PDHB PDIA4 PDIA5 PDXP PEF1 PEMT PES1 PEX14 PEX26 PEX3 PFDN5 PFKM PGM1 PGM2 PGRMC1 PGS1 PHACTR4 PHB1 PHF1 PHF13 PHKB PHTF1 PIBF1 PICALM PIK3C2A PIK3R4 PILRB PIN4 PITHD1 PITPNA PKM PKN2 PLAAT4 PLAGL1 PLCB3 PLEC PLEKHA1 PLEKHG3 PLEKHO1 PLOD1 PLPBP PMS1 PNMA1 PNN PNPLA6 PNPT1 PNRC2 POGK POLD1 POLDIP2 POLE3 POLG POLG2 POLR1E POLR2F POLR2G POLR2J POLR2K POMGNT1 POP1 POP7 POT1 PPA1 PPA2 PPCDC PPIA PPIB PPIG PPIH PPM1A PPM1D PPM1G PPP1CA PPP1CC PPP1R13B PPP1R8 PPP2CA PPP2R2A PPP2R5C PPP2R5D PPP3R1 PPP4R3A PPP6R1 PPP6R3 PPT2 PRCP PRDM10 PRDM4 PRDX3 PREB PRKAR1A PRKCD PRKCSH PRKDC PRKRIP1 PRMT2IP PRMT3 PRMT5 PRORP PRP4K PRPF39 PRPF8 PRPS1 PRPSAP1 PRR13 PRR14 PRR3 PRR4 PRR5 PRSS22 PSIP1 PSMA1 PSMA2 PSMA3 PSMA4 PSMB10 PSMB2 PSMB6 PSMC2 PSMC3IP PSMC5 PSMD10 PSMD11 PSMD12 PSMD3 PSMD5 PSMD6 PSMD8 PSMD9 PSME2 PSME3 PSPH PSRC1 PTCD1 PTCD3 PTDSS1 PTGES PTGES3 PTPN11 PTPN6 PTRH2 PTS PUM1 PUS7 PUS7L PWP2 PXK QRICH1 QTGAL R3HDM1 RAB10 RAB1A RAB23 RAB26 RAB27A RAB28 RAB2A RAB3GAP2 RAB6A RAB7A RABGGTB RABL6 RAC1 RAC3 RAD23B RAD50 RAD51C RAD52 RAD54B RAD54L2 RAD9A RALA RALGDS RAN RANBP2 RANBP3 RANBP6 RANBP9 RAP1A RASAL1 RB1CC1 RBBP4 RBL2 RBM19 RBM28 RBM3 RBM34 RBM41 RBM5 RBM6 RBM7 RBMS2 RBX1 RCC2 RCOR1 RDH14 RDX RELA REPIN1 RER1 REV1 REXO2 RFC2 RFC5 RGL2 RHBDD3 RHEB RHOA RHOC RHOD RHOF RIC1 RIDA RING1 RIOX1 RIOX2 RIPK1 RIPK2 RLF RMND5A RNASEH1 RNF10 RNF111 RNF113A RNF141 RNF170 RNF26 RNF5 RNF8 RNGTT ROPN1B RPA2 RPL11 RPL14 RPL19 RPL21 RPL22 RPL23A RPL24 RPL27 RPL29 RPL31 RPL36 RPL36A RPL36AL RPL4 RPL6 RPL7 RPL7A RPLP0 RPLP1 RPN1 RPP21 RPP40 RPS12 RPS13 RPS15A RPS20 RPS24 RPS25 RPS26 RPS27A RPS28 RPS6 RPS6KB1 RPS6KB2 RPS7 RPS8 RRAGC RRP1B RRP9 RRS1 RSBN1 RSF1 RSRP1 RTCA RTCB RTF1 RTN3 RTRAF RYK S100PBP SAC3D1 SACM1L SAFB2 SALL2 SAMM50 SAP18 SAP30BP SARAF SART3 SAV1 SBF1 SCAF11 SCAP SCO2 SCP2 SDF2 SDF2L1 SDHB SDHD SEC11A SEC22B SEC24A SEC61G SEC63 SENP6 SEPHS1 SEPTIN7 SERF2 SET SETD1A SETD3 SETD4 SETX SF3A1 SF3B2 SF3B5 SFI1 SFMBT1 SGCE SGF29 SGPL1 SH3BGRL3 SHARPIN SHLD2 SHQ1 SIDT2 SIRAL2 SIRT1 SIRT7 SKIC2 SKIC8 SLC16A1 SLC25A11 SLC25A13 SLC25A24 SLC25A28 SLC25A3 SLC25A32 SLC25A38 SLC25A46 SLC25A51 SLC26A6 SLC29A2 SLC30A9 SLC35A5 SLC35B1 SLC35D1 SLC35F2 SLC37A4 SLC38A1 SLC41A2 SLC41A3 SLC52A2 SLC7A6 SLCO1C1 SLFN12 SLIRP SLTM SMARCA4 SMARCA5 SMARCC1 SMARCC2 SMARCE1 SMG8 SMU1 SMYD3 SMYD5 SNAPC3 SNCG SNF8 SNRK SNRPD2 SNRPD3 SNRPF SNU13 SNUPN SNW1 SNX19 SNX3 SNX4 SNX6 SNX7 SOD1 SON SPAG7 SPCS1 SPCS2 SPG21 SPINT1 SPOP SPPL2A SPR SPTBN1 SQLE SREBF2 SRF SRI SRP19 SRP54 SRP9 SRPK2 SRR SRRM1 SRSF11 SRSF3 SRSF4 SRSF9 SSBP1 SSH3 SSR1 SSRP1 SSU72 SSX2IP ST13 ST3GAL6 ST7 STARD7 STAT5B STIL STIMATE STK17A STK24 STK3 STOML1 STOML2 STRN3 STT3A STX12 STX4 STX5 STXBP3 STYK1 STYXL1 SUCLA2 SUCLG1 SULT1A1 SUMO2 SUN1 SUOX SUPT16H SUPT4H1 SUPT5H SYF2 SYPL1 SYT17 SYT7 TACC1 TACC2 TACC3 TAF11 TAF12 TAF15 TAF6 TAP2 TARBP1 TARDBP TAX1BP1 TAX1BP3 TBC1D22A TBC1D2B TBC1D7 TBCD TBCE TBK1 TBP TCEA1 TCEAL9 TCF12 TCF7L2 TCOF1 TCP1 TCTN2 TDP1 TEAD1 TELO2 TERF1 TESC TEX261 TFIP11 TGDS TGOLN2 TGS1 THADA THAP1 THAP12 THOC7 THUMPD1 THUMPD2 THYN1 TIAL1 TIMELESS TIMM44 TIMM8B TIMM9 TIMMDC1 TKFC TLCD3A TLK1 TLK2 TM2D3 TM7SF2 TM9SF2 TMA7 TMBIM1 TMED3 TMED5 TMEM106B TMEM109 TMEM121 TMEM123 TMEM126B TMEM134 TMEM135 TMEM160 TMEM168 TMEM243 TMEM25 TMEM260 TMEM39B TMEM41B TMEM45A TMEM50B TMEM68 TMEM97 TNIP2 TNKS TNPO2 TNPO3 TNRC6B TOM1 TOMM20 TOMM22 TOP2A TOX4 TPR TPT1 TRAM1 TRAPPC3 TRAPPC4 TRHDE TRIAP1 TRIM24 TRIM26 TRIM27 TRIM33 TRIM44 TRIM68 TRIP11 TRIT1 TRMT1 TRMU TRRAP TRUB1 TSC1 TSFM TSG101 TSHR TSPAN15 TSPAN3 TSPO TSPYL1 TSR1 TSR2 TSR3 TTC13 TTC19 TTC31 TTC4 TTC9 TTI2 TTLL12 TTLL4 TUBB TUBD1 TUBG1 TUT4 TWF2 TXLNA TXN2 TYK2 U2AF1 UBA52 UBE2B UBE2D1 UBE2D2 UBE3A UBE4A UBL5 UBN1 UBP1 UEVLD UNG UPF3B UQCR10 URGCP UROD USP1 USP16 USP24 USP33 USP4 USP6 USP8 USPL1 UTP11 UVRAG VCP VCPKMT VDAC2 VDAC3 VEZF1 VPS11 VPS26A VPS26B VPS35 VPS39 VPS41 VPS54 VPS8 VRK2 VTI1B WAPL WASF2 WASHC5 WBP4 WDHD1 WDR47 WDR55 WDR59 WDR5B WDR6 WDR62 WDR73 WDR77 WDR83OS WHR1 WIPF2 WIZ WRN XAB2 XPO1 XPO5 XPO7 XRCC1 XRCC3 YAP1 YARS2 YBX1 YEATS4 YIPF1 YJU2B YKT6 YLPM1 YRDC YTHDF2 YTHDF3 YWHAE YWHAZ ZBED4 ZBED5 ZBTB11 ZBTB24 ZBTB25 ZBTB39 ZBTB5 ZC3HAV1 ZCCHC10 ZDHHC13 ZDHHC17 ZFAND6 ZFYVE21 ZIC1 ZKSCAN1 ZKSCAN4 ZMAT3 ZMIZ2 ZMPSTE24 ZMYM1 ZMYM2 ZMYM4 ZNF12 ZNF148 ZNF207 ZNF266 ZNF268 ZNF276 ZNF318 ZNF410 ZNF426 ZNF436 ZNF451 ZNF562 ZNF593 ZNF638 ZNF7 ZNF706 ZNF787 ZNF84 ZNHIT1 ZNHIT3 ZNRD2 ZSCAN9 ZW10 ZWILCH ZYG11B

Column: 1752-0509-5-186-S2.XLS-Sheet1-Unnamed_11
Genes (29): AGO1 APEX1 ARHGAP32 CNBP E2F3 EP300 EWSR1 GTF3A HDAC2 MITF MYB NFATC3 NFKB2 NFYA NFYB NME2 NR2C1 POLG2 RBL2 RPA2 RUNX3 SPOP SREBF2 SRF TBP TCF7L2 UBP1 ZIC1 ZNF148

Column: 1752-0509-5-186-S2.XLS-Sheet1-Unnamed_13
Genes (1923): A2M AAAS AARS1 ABCA1 ABCA2 ABCA7 ABCB6 ABCC1 ABCC2 ABCC5 ABCC9 ABCF3 ABCG1 ABO ACAA1 ACADM ACADSB ACKR3 ACOT11 ACOT7 ACOT8 ACOX1 ACOX2 ACP3 ACP5 ACSL1 ACSL3 ACTB ACTL8 ACTN1 ACTN4 ACTR3 ACTR5 ACVR1 ACVR2B ADAM12 ADAM17 ADAM8 ADAM9 ADAMTS1 ADAMTS20 ADAMTS3 ADAMTSL3 ADAMTSL4 ADCY6 ADD3 ADGRE1 ADGRG2 ADGRL1 ADGRL2 ADORA1 AFTPH AGO2 AGPAT5 AGRN AIG1 AJUBA AKAP1 AKR1D1 AKR7A3 AKT3 ALCAM ALDH3A1 ALDH3A2 ALDH3B1 ALDH4A1 ALDH5A1 ALDOC ALK ALOX5AP AMDHD2 AMH ANAPC1 ANAPC4 ANAPC5 ANGPTL2 ANKRA2 ANKRD10 ANKRD28 ANOS1 ANP32B ANPEP ANXA1 ANXA2 ANXA3 ANXA5 ANXA6 ANXA9 AOPEP AP1G2 AP1S1 AP2S1 AP3S1 APBB1IP APBB3 APC APEH APH1B APMAP APOBEC1 APOBEC3G APOC1 AQP3 AREG ARF4 ARFIP2 ARHGAP17 ARHGAP22 ARHGEF10 ARHGEF10L ARHGEF16 ARHGEF17 ARHGEF18 ARHGEF5 ARHGEF6 ARID3A ARID4A ARIH2 ARK2N ARL2BP ARL3 ARMCX1 ARMCX2 ARMCX3 ARMCX6 ARNT2 ARPC1A ARPC1B ARRB1 ARRDC3 ART3 ASAH1 ASB1 ASB13 ASB8 ASIC1 ASPH ASS1 ASXL1 ATF4 ATG101 ATIC ATOSB ATP11A ATP1A1 ATP1B1 ATP1B3 ATP2B4 ATP5F1A ATP5F1C ATP5MC2 ATP5MC3 ATP6AP2 ATP6V0C ATP6V1B2 ATP6V1C1 ATP6V1E1 ATP7B ATP8A1 ATXN1 ATXN2L ATXN3 AXL B3GNT3 BACE1 BACE2 BAHD1 BAP1 BASP1 BATF BAX BBC3 BCAR3 BCAT1 BCAT2 BCHE BCL11A BCL2 BCL2A1 BCL2L13 BCL3 BCL7A BCL9 BCR BDH1 BDKRB1 BDNF BFAR BFSP1 BHMT2 BICD2 BIK BIN1 BIRC2 BIRC3 BLM BLTP1 BMP2 BMP4 BMP7 BNIP3 BPGM BPNT2 BRCA1 BRD8 BRWD1 BTN3A2 C10orf95 C1QL1 C1R C1orf116 C4BPB C5orf15 C9 CA6 CA9 CACYBP CADM1 CALML4 CAMK2G CAMSAP1 CAND2 CAPN1 CAPN2 CAPN3 CAPNS1 CASD1 CASK CASP1 CASP10 CASP2 CASP8 CAV1 CAV2 CAVIN1 CAVIN2 CBLB CBLC CBR4 CBX1 CBX3 CCDC198 CCDC28A CCDC59 CCDC6 CCL20 CCN1 CCNA1 CCNA2 CCNB1 CCND1 CCNG1 CCNI CCNL1 CCR1 CCT6B CD200 CD28 CD40 CD46 CD53 CD83 CD9 CDA CDC20 CDC25A CDC42EP4 CDC50A CDC50B CDCP1 CDH1 CDH2 CDK10 CDK14 CDK18 CDK2AP1 CDK5 CDK6 CDKN1A CDKN1C CDKN2A CDKN2C CDR2L CEACAM1 CEACAM6 CEBPB CEBPG CELF2 CELSR3 CENPC CEP290 CEP43 CEPT1 CERS6 CES2 CFD CFL1 CFLAR CGREF1 CGRRF1 CHCHD7 CHD4 CHMP2A CHMP2B CHRM3 CHRNA5 CHRNA7 CHRNB1 CHST10 CHSY1 CILK1 CITED2 CKS1B CLDN3 CLDN4 CLEC2B CLIC1 CLIC3 CLIP1 CLOCK CLU CMA1 CMTM3 CNBP CNKSR1 CNN2 CNN3 CNNM3 CNOT6 COL18A1 COL1A1 COL4A1 COL4A2 COL5A1 COL6A1 COL7A1 COL9A3 COPB2 COPG1 COPS4 COPS7A COPS8 COPZ2 COQ4 COQ9 CORO1A CORO1C COXFA4 CP CPA4 CPEB2 CPN1 CPT2 CPVL CRABP2 CREB3 CREB5 CREM CRIM1 CRIPT CRISPLD2 CRYL1 CSF1 CSK CSNK1G2 CSNK2A2 CSNK2B CST6 CSTF3 CTBP2 CTCF CTNNA1 CTNNB1 CTNNBIP1 CTSA CTSB CTSD CTSL CUL4A CXADR CXCL5 CXCR4 CYB5R3 CYFIP2 CYP1B1 CYP2J2 CYP4F2 CYP51A1 CYRIA DAB2 DAG1 DALRD3 DAP DAPK3 DBNDD2 DBP DCBLD2 DCK DCLRE1C DCT DCUN1D2 DDB2 DDC DDOST DDR1 DDR2 DDT DDX11 DDX18 DDX23 DDX27 DDX52 DEAF1 DEGS1 DENND2B DEPDC1 DFFA DGCR8 DHODH DHRS7B DHX40 DIRAS3 DISC1 DKK3 DLC1 DLG1 DLG3 DLL3 DLX2 DNAAF11 DNAJA1 DNAJB2 DNAJB4 DNAJC13 DNAJC17 DNAJC7 DNAJC8 DNASE2B DNM1 DNMT1 DNMT3B DOCK1 DOCK10 DOCK2 DOCK6 DPM1 DPYD DPYSL3 DR1 DRAP1 DSC2 DSC3 DSE DSG3 DSP DST DTL DTX4 DUSP1 DUSP10 DUSP2 DUSP3 DUSP5 DUSP9 DYNC1I1 DYNC1I2 DYNLL1 DYNLT1 DYRK1A DYSF DZIP3 E2F3 E2F5 ECE1 ECI1 EDA EDDM3A EDIL3 EDN2 EDNRB EEF1A1 EEF1A2 EFHD2 EFNA1 EFNA3 EFNB1 EFNB2 EGFL7 EGFR EGLN1 EGR3 EHD2 EHF EID1 EIF2B1 EIF4B EIF4EBP2 ELF3 ELF4 ELK3 ELK4 ELL2 ELMO1 ELMO3 ELOA ELOVL5 ELP3 ELP4 EMC1 EMP3 ENDOG ENG ENPEP ENPP2 EPB41L1 EPB41L2 EPHA1 EPHA2 EPHA3 EPHA7 EPHB2 EPHX2 EPN3 EPPK1 EPS8L1 ERBB2 ERBB3 ERBIN ERC1 ERG ERGIC3 ESD ETFA ETFB ETHE1 ETNK1 ETS2 EVPL EWSR1 EXO1 EXOSC10 EXOSC5 EXOSC8 EXOSC9 EXT1 EXT2 EYA2 F11R F2R F2RL1 F3 FA2H FAAH FABP5 FABP6 FABP7 FAM114A1 FANCA FASTKD2 FASTKD3 FBLN1 FBN2 FBP1 FBXL2 FBXO17 FBXO41 FBXO46 FBXO7 FDFT1 FDXR FER FERRY3 FEZ2 FGF2 FGFBP1 FGFR1 FHIT FHL2 FHL3 FKBP15 FKBP1A FLII FLNC FLOT1 FLT3 FMR1 FN1 FNBP1 FNBP1L FNBP4 FNDC3B FOLR1 FOS FOSL1 FOSL2 FOXA1 FOXD1 FOXF2 FOXP1 FRG1 FRMD4B FSTL1 FUT1 FUT2 FUT4 FUT9 FXYD2 FXYD3 FZD2 FZD5 FZD9 G6PC3 GABARAPL1 GABRA5 GAD1 GADD45A GADD45B GAGE1 GAL GAL3ST1 GALK1 GALNT1 GALNT14 GALNT2 GALNT3 GAP43 GART GAS2L1 GATB GBA1 GBP1 GCDH GCHFR GCNT1 GDA GDF15 GDI1 GEM GEMIN4 GFPT2 GGA3 GGPS1 GID8 GINM1 GJA1 GK GLIPR1 GLP1R GLS GLS2 GM2A GMPR GNA12 GNA15 GNAI2 GNAQ GNB4 GNB5 GNG12 GNG4 GNS GOPC GORASP1 GPBP1L1 GPD2 GPI GPM6B GPR143 GPR176 GPR22 GPRC5B GPX2 GPX7 GRB10 GRB7 GREB1 GRHL1 GRHL2 GRM1 GSDME GSE1 GSN GSS GSTO1 GSTP1 GTF2H1 GTF3A GTPBP3 GYG1 GYPA H2AZ1 H3C2 HAS2 HAVCR1 HCLS1 HDAC1 HDAC2 HDAC6 HDGF HDGFL3 HEBP2 HECA HEG1 HELLS HERC1 HEY1 HFE HGD HGSNAT HIBCH HIF1A HIPK1 HIRA HIVEP2 HLA-B HLA-DPA1 HLA-DRB5 HLTF HMBS HMCES HMG20A HMGA2 HMGB1 HMGB2 HMGCL HMGCR HMGN1 HMGN4 HNRNPDL HOMER1 HOMER3 HOOK1 HOOK2 HOXA10 HOXA9 HOXB5 HOXD9 HP1BP3 HPGD HPS3 HRH1 HRK HS3ST3A1 HSD17B10 HSD17B4 HSF2 HSPA12A HSPA14 HSPA5 HSPB2 HSPB8 HSPBP1 HSPG2 HTATSF1 HTN1 HTRA1 IBTK ICAM2 IER3 IFITM2 IFNA6 IGF2R IGFBP4 IKZF5 IL13RA1 IL13RA2 IL18 IL1R2 IL1RAP IL2 IL32 IL6 IL6ST IL7R IL9 IL9R ILF3 ILK INAVA INPP5B INTS5 IPO7 IQCB1 IQGAP2 IRF5 IRF6 IRX5 ISG20 ITGA3 ITGA4 ITGB1 ITGB2 ITGB4 ITGB5 ITGB7 ITGB8 ITK ITM2B ITPKB ITSN1 IVD JADE1 JADE3 JAK1 JAM3 JCAD JUP KAT8 KATNA1 KATNB1 KCNA4 KCNIP1 KCNK1 KCNQ1 KCTD3 KDELR2 KDELR3 KHDRBS1 KHK KIAA0040 KIAA0930 KIAA1549L KIF1B KIF21B KIF2C KIF3C KIFC3 KISS1 KL KLF10 KLF4 KLF5 KLHL21 KLHL26 KLK1 KLK10 KNTC1 KPNA3 KREMEN2 KRT18 KRT19 KRT8 L1CAM LAD1 LAIR2 LAMB1 LAMB4 LAMC1 LAMC2 LAMP2 LAPTM4A LAPTM4B LASP1 LBR LCN2 LCP2 LDB1 LDLR LDLRAD4 LDOC1 LGALS8 LGALS9 LGALSL LGMN LHCGR LHFPL2 LHX2 LIMD2 LIMK1 LIPA LIPF LLGL2 LMAN2L LMBRD1 LMO4 LMTK1 LNPEP LOXL1 LOXL2 LPIN1 LPP LRBA LRP2 LRP4 LRP5 LRRC1 LRRC40 LRRC42 LRRC8B LRRC8E LRRTM4 LSM3 LSP1 LSR LTB LTBP2 LTBR LYL1 LYPLA2 LYST LYZ MACIR MAD2L1 MADD MAGEA1 MAGEA12 MAGED2 MAGEE1 MAGEH1 MAL2 MAML1 MAN2A2 MANSC1 MAP1A MAP1B MAP2K6 MAP3K20 MAP3K4 MAP4 MAP7 MAP7D1 MAPK1 MAPK12 MAPK3 MAPK7 MAPRE2 MARCKS MAT1A MAT2A MATCAP2 MATK MATN2 MAU2 MAZ MCC MCCC2 MCFD2 MCM6 MCRS1 MDFI MDFIC MDM2 MED4 MEF2C MERTK MEST MET METRN MFN2 MFSD1 MGLL MIA2 MICA MICAL2 MICU1 MISP MLLT3 MMP13 MMP14 MMP7 MNAT1 MORC3 MOXD1 MPC2 MPDZ MPHOSPH10 MPHOSPH6 MPST MPZL1 MR1 MRFAP1L1 MROH9 MRPL11 MRPL18 MRPL24 MRPL28 MRPL33 MRPL44 MRPS34 MRPS35 MSH2 MSLN MSN MSR1 MST1R MSX1 MT1B MT1E MT1F MT1H MT1X MT2A MTAP MTARC1 MTCL1 MVP MYB MYBL1 MYBL2 MYH1 MYH9 MYL5 MYL6 MYL9 MYLIP MYLK MYO10 MYO1D MYO5A MYO5B MYO5C MYO9B MZF1 NAA16 NADSYN1 NANS NAP1L3 NARS1 NASP NAV3 NBL1 NCAM1 NCBP1 NCF2 NCOA2 NDRG4 NDST1 NDUFA2 NDUFA9 NECTIN3 NEDD4L NEFH NEIL3 NEK11 NELFA NELL2 NET1 NEU1 NFATC1 NFATC3 NFKBIA NFKBIB NFX1 NFYB NHERF1 NIBAN1 NID1 NID2 NINJ1 NKX3-1 NLGN1 NMI NMNAT2 NMRK1 NNMT NNT NOAZFP NOC2L NOL7 NOL8 NOTCH2 NOTCH3 NOVA1 NPAT NPC1 NPNT NPR3 NPY1R NPY2R NR2C1 NR3C1 NR4A2 NRBP1 NREP NRF1 NRG1 NRIP1 NRN1 NRP1 NSG1 NSMAF NT5C NTF3 NTHL1 NTS NTSR1 NUCLEOLIN NUDT11 NUDT13 NUDT21 NUDT4 NUP133 NUP210 NUP62CL NUPR1 NXF1 OARD1 OBSL1 OCA2 OCEL1 ODC1 OFD1 OGDHL OGFRL1 OIP5 OLFML3 OPRPN ORC1 ORC2 OSBP OSBPL8 OSER1 OSGEP OSMR OSTF1 OVOL2 OXCT1 OXSM OXTR P2RX5 P3H1 P3H2 P4HA1 P4HA2 PAFAH1B3 PAICS PALLD PALM PALM2AKAP2 PALS1 PAM PAPSS2 PARK7 PARP16 PARVA PASK PAX8 PBX2 PBX3 PCBP1 PCCB PCDH1 PCDH9 PCK1 PCK2 PCNT PCSK6 PCSK9 PCYT2 PDE1C PDE4D PDGFA PDGFB PDIA5 PDK2 PDLIM2 PDLIM7 PEA15 PEG10 PELI1 PERP PEX10 PEX16 PF4V1 PFDN1 PFKP PFN2 PGAM1 PGGT1B PGM1 PGRMC1 PGRMC2 PHC1 PIBF1 PICALM PIK3C2B PIK3C3 PIK3R3 PIK3R4 PIM2 PIP5K1A PIP5K1B PIR PISD PJA1 PKD2L2 PKIA PKIG PKM PKNOX1 PKP2 PLA2G4A PLA2G4B PLAU PLAUR PLCB3 PLCB4 PLCE1 PLCG2 PLCL1 PLEK2 PLEKHA5 PLK2 PLOD1 PLOD2 PLP1 PLPP3 PLPP4 PLS1 PLSCR1 PLXNA3 PLXNB1 PLXNC1 PMAIP1 PMEL PMM1 PMPCA PNLIP PNMA1 PNMA2 PNN PNO1 PNPLA2 PNPT1 POFUT1 POLD3 POLD4 POLDIP2 POLG POLR2B POLR2F POLR2L POLR3C POLR3D POLR3E PON2 POPDC3 POU2F1 POU5F1 PPA1 PPA2 PPAN PPARG PPIP5K1 PPIP5K2 PPL PPM1D PPME1 PPP1CC PPP1R12B PPP1R3C PPP1R8 PPP1R9A PPP2CB PPP2R2B PPP3CA PPP3CB PPP3R1 PPP4R1 PRCC PRDM2 PRDX1 PRDX4 PRELID3B PREP PRG4 PRICKLE2 PRKAA2 PRKAG2 PRKAR1B PRKCA PRKCD PRKCZ PRKG2 PRNP PRR4 PRRG2 PRRG4 PRRX1 PRRX2 PRSS3 PSD4 PSG11 PSG4 PSG6 PSIP1 PSMB4 PSMD1 PSMD2 PSMD6 PTEN PTGER4 PTGES3 PTGFR PTGIS PTK2 PTK2B PTK6 PTMA PTPN13 PTPN3 PTPN4 PTPN6 PTPRC PTPRD PTPRF PTPRH PTPRK PTPRZ1 PTTG1IP PUM1 PUM2 PURA PVR PWP1 PXDN PXMP2 PXN PYCR1 QPCT RAB11FIP1 RAB11FIP5 RAB15 RAB1A RAB26 RAB27A RAB29 RAB31 RAB32 RAB34 RAB38 RAB3B RAB3IL1 RAB6A RAB8B RABGAP1 RABGGTB RABL3 RAD51 RAD52 RAD54L RAF1 RAI14 RALB RALGPS1 RANBP6 RAP1B RASA1 RASA2 RASAL1 RASSF2 RASSF7 RBBP4 RBBP8 RBCK1 RBFOX2 RBKS RBM19 RBM22 RBM5 RBM6 RBMS2 RBMX RBPJ RCC1 RCC2 RCL1 RCN1 RCOR1 RDX RECQL RELA RELN RENBP RER1 RERE RFWD3 RFX3 RGS14 RGS16 RGS17 RGS20 RGS5 RHOC RHOD RHOF RHOH RHOQ RIMS3 RIN1 RIN2 RIOK3 RIOX2 RIPK1 RMND5A RNASE4 RNASET2 RND3 RNF103 RNF115 RNF125 RNF14 RNF141 RNF2 RNF208 RNF44 RNF8 RNGTT ROR1 RPIA RPL10A RPL14 RPL15 RPL21 RPL32 RPL36AL RPL37 RPL6 RPL7A RPL9 RPLP0 RPLP1 RPP30 RPP38 RPS14 RPS21 RPS23 RPS24 RPS27A RPS3A RPS4Y1 RPS8 RPUSD2 RRAGD RRN3 RSAD1 RSBN1 RSRP1 RTL8C RTN2 RTN4 RUBCNL RUSC2 RUVBL1 RXRG RXYLT1 S100A13 S100A14 S100A2 S100A4 S100B S100P SACM1L SACS SAFB SAFB2 SALL1 SASH1 SC5D SCAMP3 SCAND1 SCARA3 SCHIP1 SCNN1A SCNN1G SCRN1 SDC1 SDC4 SDCBP SDHA SDHB SEC13 SEC14L1 SEC23A SEC24B SEC61G SEC63 SECISBP2 SEMA3A SEMA3C SEMA6A SEMG1 SENP6 SEPHS1 SEPTIN10 SEPTIN9 SERPINB1 SERPINB10 SERPINB2 SERPINB8 SERPINB9 SERPINE1 SERPINE2 SERPINF1 SERPINH1 SERTAD2 SESN1 SETD2 SETD3 SETMAR SF3A1 SFN SFPQ SFRP1 SFXN3 SGCD SGTA SH3BGR SH3BGRL2 SH3BP1 SH3BP4 SH3GL1 SH3GLB2 SHANK2 SHC1 SI SIGIRR SIM2 SIPA1L3 SKAP1 SKP2 SLA SLC12A2 SLC12A5 SLC16A1 SLC16A2 SLC16A4 SLC16A6 SLC1A3 SLC1A4 SLC1A5 SLC20A1 SLC22A4 SLC25A10 SLC25A11 SLC25A13 SLC25A16 SLC25A37 SLC25A4 SLC25A40 SLC25A44 SLC25A5 SLC26A2 SLC27A2 SLC27A3 SLC27A5 SLC29A2 SLC2A1 SLC34A2 SLC35G2 SLC36A4 SLC38A1 SLC39A4 SLC39A6 SLC39A7 SLC43A1 SLC4A2 SLC4A3 SLC4A4 SLC50A1 SLC68A1 SLC6A8 SLC7A6 SLFN12 SMAD3 SMAD4 SMAD7 SMARCA1 SMARCA5 SMARCC1 SMARCC2 SMARCD1 SMARCD2 SMOX SMPD2 SMPDL3B SMTN SNAP23 SNAP25 SNAPC1 SNAPC3 SNRPA1 SNRPB SNRPD1 SNRPD3 SNRPF SNTA1 SNTB1 SNU13 SNX10 SNX15 SNX24 SNX3 SOAT1 SORL1 SOSTDC1 SOWAHC SOX13 SOX9 SP100 SP110 SPAG1 SPARC SPHK1 SPHK2 SPIDR SPINK2 SPINT1 SPINT2 SPN SPO11 SPOCK1 SPRED2 SPSB1 SPSB3 SPTAN1 SQSTM1 SREBF2 SRGN SRM SRPK1 SRPK2 SRPX SRSF4 SRSF9 SSH1 SSH3 SSR3 SSR4 SSRP1 ST14 ST3GAL2 ST3GAL6 ST6GALNAC2 STAC STAM2 STC1 STMN1 STOM STX12 STX1A STXBP2 SUB1 SULT1A1 SULT1A2 SUMO3 SUOX SUPV3L1 SURF1 SUSD1 SUV39H1 SUZ12 SWAP70 SYF2 SYK SYMPK SYNGR1 SYNJ1 SYT11 TACSTD2 TAF11 TAF4B TAF5 TARBP2 TATDN2 TAX1BP3 TBP TBX2 TBXA2R TCEAL4 TCERG1 TCF19 TCF20 TCF3 TDG TDRD3 TDRP TEAD3 TEAD4 TENT5A TENT5C TERT TESC TFAP2C TFAP4 TFF1 TFG TFIP11 TFPI TFPI2 TGFA TGFB2 TGFBR2 TGM2 TGOLN2 THAP10 THBD THBS1 THEM6 THUMPD2 TIA1 TIMM10B TIMM17A TIMM17B TIMM8A TIMM8B TIMP2 TIMP3 TJP1 TJP3 TLE2 TLL2 TLN1 TLN2 TM2D2 TM4SF1 TMC6 TMCC1 TMCC2 TMED9 TMEFF1 TMEM121 TMEM186 TMEM25 TMEM33 TMEM43 TMEM45A TMEM50A TMEM94 TMSB10 TNC TNFAIP1 TNFAIP2 TNFRSF10B TNFRSF11B TNFRSF14 TNFRSF1A TNFRSF9 TNFSF9 TNK1 TNNI3 TNRC6A TNS1 TNS2 TNS4 TOLLIP TOM1L1 TOP1 TOP2A TOP2B TOP3A TOP3B TOR3A TOX TP53I11 TP53INP2 TPD52 TPD52L1 TPM1 TPM2 TPP1 TPPP TPR TPST2 TPX2 TRAF3IP2 TRAK1 TRAK2 TRAM1 TRAM2 TRDMT1 TRHDE TRIB1 TRIB2 TRIB3 TRIM2 TRIM21 TRIM22 TRIM9 TRIO TRIP10 TRIP6 TRIT1 TRMT1 TRPC1 TRPC5 TRPV2 TSC22D1 TSEN2 TSHR TSPAN1 TSPAN12 TSPAN31 TSPAN4 TSPAN6 TSPAN7 TSPAN8 TSR1 TTC28 TTC9 TUBA1C TUBA3D TUBB TUBB2A TUBB3 TUSC3 TUT4 TWIST1 TWSG1 TXLNA TYR TYRP1 U2AF2 U2SURP UAP1 UBE2A UBE2E3 UBE2NL UBE3A UBE4B UBP1 UCHL3 UGCG UGT2B28 UHMK1 ULK1 UNC119 UNG UPF3B UPK3B UQCRQ USP19 USP21 USP37 USP39 USP4 USP6 USP7 USPL1 UTP14A UTP25 VAMP1 VAMP8 VAV1 VAV3 VCAN VCL VEGFC VGF VIL1 VLDLR VPS26A VPS41 VRK1 VRK2 VSNL1 WDCP WDFY3 WDR1 WDR12 WEE1 WIPF1 WNT10B WNT5A WRN WWP2 WWTR1 XKR8 XPO7 XYLT2 YKT6 YTHDC2 YWHAG YWHAQ ZBED2 ZBTB18 ZBTB20 ZBTB24 ZBTB35 ZBTB38 ZBTB43 ZBTB5 ZC3H3 ZFP36 ZHX3 ZIC1 ZMAT3 ZNF133 ZNF134 ZNF142 ZNF165 ZNF200 ZNF232 ZNF24 ZNF26 ZNF266 ZNF274 ZNF281 ZNF3 ZNF324 ZNF331 ZNF33B ZNF43 ZNF44 ZNF443 ZNF45 ZNF512B ZNF516 ZNF552 ZNF562 ZNF573 ZNF638 ZNF652 ZNF692 ZNF74 ZNF747 ZNF75A ZNF8 ZNF85 ZNF93 ZNG1B ZWINT ZYX

Column: 1752-0509-5-186-S8.XLS-Sheet1-Table_S7_Primer_sequences_for_RT-PCR_in_validation_experiments
Caption: primers and the probe used for detecting each gene are listed in Additional file **8**  Additional file 8Table S7 reports the primer sequences for RT-PCR in c-myb siRNA experiments  Click here for file
Genes (19): ACTB CPSF6 CTCF EIF4A1 GNB2 HCLS1 HINT1 KHDRBS1 MYB NFATC3 ORC1 PAICS POLD3 RBMX RPS15 SMC1A SSR2 TRMT112 ZBTB35
